Source: Rummagene, which extracts columns of genes from supplementary tables. Genes are given as human symbols even where the study used another organism, and not in the table's order.

Genes (305): ABCD1 ABCF1 ACACA ACAD11 ACSL4 ADD3 AFDN AFG3L2 AHNAK AIMP1 AIMP2 ALB ALDH18A1 ANAPC5 ANKHD1 ANXA1 ANXA2 APEH APEX1 ARHGAP26 ARHGEF28 ART4 ASCC3 ATP2A2 AZGP1 BPIFA1 BRD4 CAD CALML5 CAPN1 CAPZA1 CARS1 CAVIN1 CAVIN3 CCDC180 CCDC88A CCN1 CD44 CDC5L CEP170 CEP83 CKAP2 CKAP5 CLIP2 CNOT1 COL18A1 COL1A1 COL5A2 CSTA CTNND1 CTTN CUL5 DCD DDX1 DDX17 DDX18 DDX3X DHX9 DICER1 DIP2B DLG5 DNAAF10 DNAH3 DNAJC13 DNAJC2 DOCK7 DOCK9 DYNC1I2 EEF1A1 EEF1A2 EEF1B2 EEF1D EEF1G EHHADH EIF2AK2 EIF2B2 EIF2B5 EIF2S1 EIF3A EIF3I EIF4B EIF4G1 EIF4G3 EIF5B EML1 EPRS1 ERCC2 ERMP1 ESPL1 EVPL EWSR1 EXOC3 EZR FABP5 FAM111B FARSB FASN FBL FLG FLG2 FLNA FLNB FMR1 FUS FXR1 GAPDH GAS2L3 GCN1 GFPT1 GSPT1 GSPT2 GTPBP1 H2BC12 HACD3 HADHA HBS1L HEATR1 HJURP HMMR HNRNPA2B1 HNRNPAB HNRNPDL HNRNPR HNRNPU HSD17B4 HSP90AB1 HSPA5 HSPA8 HSPA9 IARS1 IK ILF3 IQGAP1 JUP KARS1 KHSRP KIF2C KIF3A KIFBP KRT1 KRT10 KRT14 KRT16 KRT17 KRT2 KRT5 KRT6A KRT71 KRT77 KRT9 KTN1 LAMB1 LAMC1 LAMP2 LARS1 LCLAT1 LETM1 LIMA1 LRRC59 LRRFIP1 LSG1 LTF LYZ MAGED2 MAP1B MAP4 MARK2 MARK3 MARS1 MCM7 METTL13 METTL16 MLLT1 MORC2 MRE11 MRM1 MTCL2 MTDH MYH10 MYH14 MYH9 MYO1C MYO5A MYO9B MYOF MYOM1 NAA35 NCBP1 NES NIFK NIN NOA1 NOL10 NOL11 NOL9 NPM1 NSUN2 NUCLEOLIN NUFIP2 NUMA1 OAS3 PAF1 PARN PATJ PCBP2 PCF11 PFKM PFKP PIH1D1 PIP PLEC PLOD1 PLOD3 PNPT1 POLH POLR2A POLR3A POLR3E PPP1CA PRPF8 PRRC2A PSIP1 PTCD3 PTK2 PUS7 QARS1 RAD17 RANGAP1 RARS1 RDX RFC5 RHPN2 RIGI RLIG1 RPAP3 RPL13 RPL15 RPL23A RPL29 RPL31 RPP38 RRBP1 RTTN S100A9 SBF1 SCD SEC23A SEC61A1 SEPTIN9 SERPINA12 SERPINB3 SF1 SHROOM3 SLAIN2 SLK SMCHD1 SNRNP200 SRP72 SRSF4 STAU1 STRBP STT3A STT3B SUPV3L1 SVIL SYNCRIP SYNM SYVN1 TACC2 TALDO1 TANC1 TARS1 TCEA1 TCOF1 TF TFRC TGM2 THSD7A TIMM50 TLN1 TPM3 TRAM1 TRIM25 TRIM3 TRIP10 TRIP11 TRMT1L TTN TUT4 TUT7 TXLNA UBB UBTF URI1 VARS1 VIM VPS35 WARS2 WDR43 WDR48 XAB2 XRCC5 YBX1 ZC3HAV1 ZNFX1
Column: mmc2.xlsx-Supplementary_Table_1-Unnamed_2

Paper: PMC10943486
